Gene lists read by software from the paper's tables and supplementary files (Rummagene). Names were converted to human gene symbols, whatever the organism studied; row order is not kept.

Genes (29): SPECC1L, ANTXR1, HYLS1, TBX1, RPS28, RAB23, FBN2, JAG1, FGD1, SRCAP, KIF7, SLC26A2, FOXL2, CHRNG, MUSK, BLM, COL3A1, TGDS, FGFR2, RPS6KA3, RECQL4, FGF3, LONP1, HSPA9, ARID1B, TWIST2, HRAS, FANCA, TFAP2A
Column: scs-35-e261-s001.docx-1-Gene_s_identified

Paper: PMC11045557
